Paper: PMC13755328 (part 1 of 3)
Gene lists read by software from the paper's tables and supplementary files (Rummagene). Names were converted to human gene symbols, whatever the organism studied; row order is not kept.

Column: v1.xml-TABLE_1-Target_name; Table6.xlsx-combined_score_string-Unnamed_2; Table6.xlsx-combined_score_string-Unnamed_3; Table6.xlsx-CytoscapDrug-targes_interaction-Filtered_overlapped_targets
Genes (20): PPARG, BCL2, PPARA, MDM2, TP53, CASP1, MMP3, MAPK8, PTGS2, ICAM1, NFKB1, IL6, IL1B, TNF, MMP9, EGFR, CASP3, MMP2, VCAM1, RELA

Column: Table2.xlsx-SwissTargetPredictionResearch_r-Unnamed_1
Genes (95): ACE2, MDM2, KDM4C, MMP1, ACE, MAPK8, MMP13, ITGAV, MAPK14, EGFR, CA2, DUSP3, DRD4, PIM2, AKR1C2, MMP14, EDNRA, MME, CCKAR, PTGS2, ADAM12, AKR1B1, ESR2, FDFT1, MMP7, PIK3CA, ACHE, CAPN1, PPARA, EDNRB, CTSA, IKBKB, OPRK1, PIN1, PPARG, METAP2, CTSL, PTGES, NR1H4, PYGL, GPR35, PIK3CG, ABCC1, CXCR2, FGFR1, IDO1, NTSR1, MMP12, PTPRF, AKR1C3, CPA1, ITGA4, CASP1, PTGDR2, PIK3CD, ADORA2A, PSMB5, KDR, PTPN2, MMP9, NTRK1, CA1, MMP3, DHODH, MMP2, PTGER4, KDM5A, CREBBP, CTSB, HCAR2, TDO2, MKNK2, CDC25A, LDHA, MMP8, ADAMTS5, SORT1, PIM1, CMA1, PDGFRB, ALOX5, AGTR2, ADAM17, AURKA, KDM4A, PPIA, PIK3CB, AKR1A1, ABCG2, PTPN1, KDM6B, ADAMTS4, HSD11B1, CDC25B, PDE5A

Column: Table2.xlsx-CTD-Research_results-Unnamed_0
Genes (14): BAX, NGFR, TP53, VEGFA, BCL2, MAPK8, TNF, NOS3, EDNRA, NFKB1, EDN1, IL6, IL1B, CASP3

Column: Table2.xlsx-TargetNet-Research_results-Unnamed_6
Genes (101): CYP2C19, RXRG, VCAM1, HNF4A, DHODH, RIPK2, FFAR1, ALPL, GPR35, PTGES, FYN, MIF, MAPK10, PTGFR, GRM4, BCL2A1, SOAT1, PTPN1, S1PR2, PLIN5, RXRB, CHRM1, PPARG, GPBAR1, S1PR4, CDC25B, ICAM1, PPARD, CTDSP1, PTPRC, GRM2, PDE4D, RAF1, CYP11B1, TLR9, FOLH1, CASP9, CTSG, SLC6A3, PLA2G1B, P2RY1, MCL1, CYP2C9, PDGFRA, ATP4A, CA5A, CA14, CA13, CACNA1H, PTPN2, APOBEC3A_B, EDNRA, MMP2, CYP1A2, HTR1E, AHR, SLC6A2, CDC42, CES1, CYP2D6, NR2E3, DRD5, CA5B, PTPN7, PLIN1, RARA, SYK, ALOX15, PTPN22, PTGS2, MMP12, BTK, PPARA, DNMT1, CA12, SIRT2, ABCG2, RELA, CASR, CACNA1B, CHRM4, TAAR1, FLT4, ALOX5, APOBEC3G, HDAC4, NTRK1, PTGDR2, GALR3, RXRA, EDNRB, CES2, PTGS1, CA4, DUSP3, CA6, RPS6KB1, NR2F2, RAC1, NR1H3, RORA

Column: Table2.xlsx-AMB_targets_final_list-Unnamed_0
Genes (192): RXRA, CA5A, ALOX5, MIF, GALR3, CTSB, KIF11, SLC6A2, RIPK2, CDC42, FGFR1, ICAM1, ALPL, HCAR2, RXRG, VEGFA, CASP1, CES1, CYP2C19, PIM1, NR2E3, HNF4A, AKR1C2, S1PR4, ACE, TAAR1, ADAM17, TNF, CYP2D6, DRD4, PLA2G1B, GPBAR1, GPR35, METAP2, NGFR, FDFT1, MAPK14, BTK, ALOX15, PTGS1, PYGL, CA6, CDC25B, PTGDR2, ADORA2A, IKBKB, PLIN1, GRM2, PPARA, KDM5A, PDGFRB, SLC6A3, CPA1, KDM4C, NR1H4, CTSG, CYP2C9, ABCC1, CA1, SYK, RELA, RXRB, CA2, CXCR2, AKR1B1, AURKA, DHODH, PSMB5, SIRT2, APOBEC3G, ACHE, CAPN1, HTR1E, KDM6B, RPS6KB1, ACE2, APOBEC3A_B, CES2, PLIN5, PTPN7, BCL2A1, MMP2, PDE5A, AKR1A1, AGTR2, PIK3CB, PTPN22, KDM4A, PPARD, CYP11B1, PIN1, S1PR2, MMP13, CHRM4, SORT1, KDR, RARA, ADAM12, ADAMTS5, CTSL, PTPRC, PTGES, CASR, BCL2, CHRM1, RORA, CYP1A2, PDE4D, MMP1, CA4, PPIA, DRD5, TLR9, EGFR, RAF1, NFKB1, CTDSP1, AHR, PTGFR, P2RY1, HDAC4, AKR1C3, ATP4A, CA5B, MCL1, FYN, NOS3, EDNRB, IDO1, IL1B, FFAR1, RAC1, CREBBP, FLT4, PIK3CG, PTPRF, MMP8, MMP7, ITGA4, CMA1, NTRK1, EDNRA, PTGER4, TAS1R1, EDN1, PPARG, ITGAV, MMP14, OPRK1, MMP9, CA12, MKNK2, CASP9, SOAT1, VCAM1, NTSR1, DUSP3, ESR2, BAX, MME, DNMT1, CCKAR, CA13, CASP3, CACNA1H, PTPN2, MMP12, HSD11B1, ABCG2, NR1H3, CACNA1B, IL6, PTGS2, ADAMTS4, PIK3CA, MAPK8, MAPK10, PIM2, FOLH1, TP53, CDC25A, PTPN1, GRM4, MMP3, CTSA, PIK3CD, PDGFRA, MDM2, NR2F2, TDO2, LDHA, CA14

Column: Table3.xlsx-SwissTargetPredictionResearch_r-Unnamed_1
Genes (98): F5, PTPRF, SLC46A1, ITGA4, TMPRSS15, CA2, KDM5C, GRK2, CA4, RPS6KB1, TYMS, HSP90AA1, HSD17B1, SELP, CASP7, FOLR1, PDE4D, KDM4E, S1PR1, SRD5A2, DUSP3, KDM3A, MCL1, MMP12, ADAMTS4, NPC1L1, LDHA, MME, PLA2G4B, HMGCR, FPGS, MMP3, HDAC6, CASP8, LTB4R, HDAC8, CYP2C19, PTPN11, DHODH, GRIK2, CASP3, CA7, PFKFB3, FFAR1, ATIC, TYMP, SELE, CYP1A2, KDM2A, PDE4A, CYP2C9, HSD17B2, MMP13, SELL, PTPN6, GART, PPARD, FGFR2, PPARA, UNG, PRSS1, GPR35, PTPN22, CSNK2A2, PTPN1, SCD5, MMP8, GCK, PPARG, PRKCB, DHFR, MMP9, FOLR2, GRIK3, SIRT3, SIRT2, HDAC1, GRIK1, P4HTM, SCNN1A, GRB2, PTPRC, CA1, SLC19A1, CASP6, PTPN2, BCL2, CA14, CYP3A4, HPSE, PTPRA, ALDH2, GCG, KDM6B, PDE4B, HCAR2, ACLY, CA9

Column: Table3.xlsx-SEA-Unnamed_3
Genes (28): GART, HMGCR, GGH, PADI6, P2RY12, MTHFD2, CYP26A1, NAALAD2, HMGB1, FOLR1, NOS3, LTA4H, TMPRSS15, PDLIM7, FOLR2, FOLH1, SLC19A1, TYMS, NCOA3, CA4, FPGS, ATIC, DHFR, MTR, CA2, SLC46A1, LY96, CCKBR

Column: Table3.xlsx-TargetNet-Research_results-Databases_used_for_detecting_targets_of_Methotrexate
Genes (20): CYP2C19, ITGA2B, GHSR, FOLH1, PLA2G1B, ACE, HDAC1, CSNK2A1, GALR3, CYP3A4, SIRT1, ANPEP, GPR35, HDAC3, MMP12, CYP2C9, PTPN1, DHFR, AHR, TYMS

Column: Table6.xlsx-String_protein_node_degree-Unnamed_5
Genes (101): MMP8, TNF, CA14, CES2, S1PR2, DUSP3, ITGA4, MMP1, CYP1A2, SIRT2, KDM6B, PLA2G1B, RAC1, NR1H4, CXCR2, ABCC1, IDO1, AURKA, ADAMTS5, PDE4D, PPARD, TP53, EGFR, PTPRF, ICAM1, ACE, BAX, NFKB1, CTSL, PIM1, RXRG, CYP2C9, SORT1, BCL2, MMP9, ABCG2, ADAMTS4, MMP7, RIPK2, GPBAR1, PIN1, CASP3, CDC25A, CASP1, NOS3, HNF4A, LDHA, RORA, AHR, MMP13, FGFR1, BCL2A1, EDNRB, FOLH1, MCL1, ADORA2A, DUSP16, PTPRC, CA1, HDAC4, ALOX5, GALR3, PTPN2, CDC25B, PTPN1, MAPK8, MME, CA4, IL1B, CTSG, RPS6KB1, GPR35, PPIA, COL18A1, TAS1R1, PPARG, CYP2C19, PTGS2, ALPL, IL6, ACHE, PPARA, DHODH, RELA, MDM2, MMP3, CASP9, ALOX15, PTPN22, MMP2, MAPK14, CA2, HSD11B1, VCAM1, CASR, NGFR, HCAR2, KIF11, EDN1, FFAR1, MMP12

Column: Table6.xlsx-Degree-median_filteration-node; Table6.xlsx-CytoNCA_filteration-display_name
Genes (53): MMP1, RELA, CYP2C9, ACE, CASP3, ACHE, BAX, CASP1, MMP9, TP53, PTPRC, MCL1, RPS6KB1, CDC25A, VCAM1, CTSL, ADAMTS5, NR1H4, NFKB1, HDAC4, CTSG, EGFR, MMP7, MAPK14, PTPN1, IL1B, CYP1A2, MMP13, PTGS2, MMP8, ALOX5, TNF, MMP2, ABCG2, HNF4A, NGFR, MAPK8, BCL2A1, CASP9, MMP12, EDN1, BCL2, MDM2, PPARA, IDO1, NOS3, MMP3, PPARD, FGFR1, CXCR2, ICAM1, PPARG, IL6

Column: Table4.xlsx-GeneCards-SearchResults-Unnamed_1
Genes (1196): LRPPRC, RNASEH1, ATP5PB, MECR, MTG1, SLC3A2, SPAST, PCCB, INPP5D, TUFM, FLNA, SLC7A2, SLC30A8, RAF1, MCU, TRPV5, GPX6, IDH3A, NDUFA7, PAX2, GNA11, MTHFD1L, CYP2A6, KCNE2, GPX2, TMEM126B, MFN1, CS, TMEM70, EPO, FARS2, PLAGL1, SP2, PYGM, MT-ND2, MTOR, MBD6, NEUROG3, COX17, MRPS12, GLRX5, APC, UGDH, PGM1, PPARGC1A, AP1S1, CTNS, FOXL3, MRM2, STAR, FGFR1, SLC25A22, ARHGAP1, VPS13A, SLC9A3, COXFA4L2, SDHAF1, TFAM, SERAC1, COL4A1, PIP5K1C, SLC22A6, MTF1, CKM, SHPK, ATP6V1E2, YBX3, MPDU1, EPAS1, FGF16, COG2, GALM, INPP5K, NDUFB1, NEK3, MRPL48, DBT, SLC6A8, MT-CO1, FH, AIFM1, LEP, SOD2, CD68, CYC1, CFTR, SFTPB, PNPLA3, MTFMT, APPL1, SDHA, GNAS, SLC12A1, SLC16A12, DMAC1, NDUFS1, AHCY, MT-ATP8, CLDN16, DMD, GPX5, TFAP2A, ANKS4B, LARS2, SLC7A7, HSPA9, MRPS18A, ASS1, CDK5RAP1, GNMT, CST3, NRAS, VPS54, COX5B, GK, CHCHD1, VPS72, HYDIN, KCNJ11, MIEF1, FGF23, NUBPL, NF1, FGF9, CSF2RB, PLEK, CHCHD7, MRPL10, KCNQ1, MAF, RFX6, GCG, MICU2, NISCH, SLC8B1, COQ8B, TXN, IL2RG, MTERF2, ESD, CEP290, ATP5F1E, NPC1, MIPEP, PARS2, IBA57, SLC25A19, VPS33B, ERAL1, TIMM8B, KCNJ12, COX18, OSGEPL1, MCCC2, PPIF, PCCA, PLS3, ITGAE, PDPR, HFE, DRD2, NARS2, DELE1, TH, SNTA1, FIS1, FOXP3, VNN1, GTF2H5, PIKFYVE, TEFM, MRPS2, ITPR1, FGF18, ENTPD2, PRDX3, LRP2, UQCC2, DNAL1, RTN4IP1, ECHS1, EMP1, COASY, XIAP, COX7A2L, OGA, GFER, GAPDH, TMEM147, NDUFB10, SLC7A9, NDUFS4, DECR1, SLC11A2, IBSP, WFS1, UCP2, MRPS18B, GPX3, HPD, OPA1, GARS1, NDUFA12, FAH, MRM1, TOR1A, SDHAF4, ATP5PO, CPT2, TIMM9, KCNJ10, CSF2RA, PDK3, LOX, TOMM70, ATP5MJ, SPART, LAMA2, NADK2, IDH2, AKT1, CRYBA1, SP1, UQCR10, CASP4, CLCN1, DLAT, AMH, RANBP2, COQ10A, DENR, DPP4, HPDL, ARSA, SLC7A6, APOBEC1, MEN1, HADHB, COA8, IDUA, COQ3, MCAT, MT-ND1, CHCHD4, SLC2A6, GBE1, PLEK2, TOMM5, CKMT2, CNNM2, NEUROD1, NDUFA3, HNF1A, UQCRH, GZMM, DOLK, TRA, NXPH2, ALDH6A1, ACAD10, COA7, JAG1, TWNK, PPOX, RAB11A, GPT, SNAP29, ANKH, MYO5B, BTD, ANK2, B2M, NFE2L2, NSUN3, LCN2, TMEM242, TOMM22, GPX7, AGT, COX7C, SUCLA2, MUL1, ARMC5, FAM124B, LHCGR, SCO2, GALK1, SQOR, COQ7, HSD17B10, GALE, SACS, NKX6-2, TFB1M, SUCLG1, HARS2, ALPL, SLC31A1, HCCS, PHKG2, NDUFAF8, COX6C, TTC36, CLUH, HAMP, TK2, SFRP4, FDX1, SEC61A1, PRKAG3, MT1E, SLC52A2, SLC22A8, UQCC1, TNNI3, KCNA3, CKMT1B, NDUFB7, SNCA, ATP2B3, GNAQ, FDX2, SLC25A1, COX15, COQ6, FMC1, TIMM17A, PGK1, ISCA2, ATP5IF1, GLIS3, TP53, ATP4A, ACAD8, MTERF3, SNX9, GRSF1, GTPBP6, KCNJ14, SFTPD, PXDN, PARK7, SERPINA1, MGAM, HSP90AB1, SPG7, STX11, NFS1, DNM1, ASL, FASTKD1, GTPBP3, SURF1, LDHA, NDUFA11, AGK, SLIRP, NDUFA2, NDUFV2, MTRF1L, NDUFB11, LETM1, GLB1, RAG2, RUSF1, RMND1, ALDH5A1, PSPH, ACADM, KL, HP, OPLAH, GAMT, COX7A1, NDUFB4, PMPCB, ATPAF2, SOD1, GATA6, PPARGC1B, CYP27B1, GCKR, TAFAZZIN, MPV17, DRP2, COMMD1, SLC25A42, MECP2, OXA1L, SLC17A5, NAGS, USH1C, KIF1B, AUH, SLC39A8, SCN2A, MT-CYB, ATP5MK, TYR, SLC25A3, SLC5A2, TPK1, MRPL40, ACADSB, NDUFA6, COQ4, G6PD, MALSU1, SDHAF2, SIRT4, MRPS25, HAVCR1, NAIP, MT-ND6, EEA1, COA6, COX6A1, ENDOG, F9, TMEM177, HNF1B, MT-ND4L, KCNJ18, HTT, SHH, ATP7A, ACO1, PANK2, MRPL1, AP1B1, CACNA1C, SLC25A4, HIGD2A, KCNH2, ACAN, CLCNKB, TBC1D24, ATP5MC1, PYGB, PDE8B, PAX4, SUCLG2, PMM2, GATA4, PTCD2, YIPF5, TOMM40, RRM2B, SLC25A46, CISD2, SLC5A3, DARS2, HSPE1, GGT1, ATP1A3, LGALS4, ABCC2, MRPS22, PINK1, CHCHD2, ATP5MF, CLN3, ANPEP, MTPAP, HSPA4, PRKACG, PNPLA1, GALT, DNAJA3, TMEM11, PYGL, KLF11, MCEE, IDH1, ONECUT1, POLG2, CHCHD3, PTCD3, NDUFAF2, OGDHL, UQCRC1, ISCU, ALB, NDUFS2, HNF4A, LYRM9, NDUFS3, TM6SF2, GATM, CYP2F1, NDUFAF6, KGD4, HRAS, ALAD, UBOX5, NDUFS8, COX20, PTPRN, PDP1, CBS, FGF7, CARS2, PTGS1, NDUFS6, GDF9, BCS1L, TTC19, MRPS16, DNM1L, MIEF2, PCK2, DNAH8, VARS1, GNRH1, SUOX, MRPL12, PRKN, COX4I1, TTR, FBXL4, SLC22A2, MRPS5, ETFDH, AADAT, APP, HSCB, IDH3B, RRAGD, FOXA2, GSR, UQCRC2, NFU1, INS-IGF2, SLPI, MRPS23, ATP5F1D, ALG2, TAOK1, IARS2, TGFBR2, PC, TIMM10, INPP5J, MRPL23, NDUFS5, CPAP, UCN, MAOA, ABCB4, FGFR3, YME1L1, APTX, CALCA, MYH7, EIF2AK3, APOOL, SARS2, GALNT3, GLDC, VPS52, ATP5ME, HSPD1, VDAC1, FASTK, PNPT1, DDHD1, MMACHC, TOMM20, NDUFC1, HGD, INO80, TIMM50, GC, ATAD3A, SLC19A2, NSUN4, MICOS13, SYNJ2, ADAR, INPP5B, TIMM21, AK2, PARL, NAGLU, NHERF1, GSS, MMADHC, CAD, LAMP1, ATP6V1B2, CPOX, TAX1BP3, COQ9, MT-CO2, CYB5R3, IARS1, ABCC4, MSS51, INPPL1, AMACR, NR3C1, NDUFAB1, MAT1A, AQP2, TIMM8A, USP8, BCKDHB, NDUFA9, PGAM5, AFG3L2, CLPB, MTCH2, MFSD12, GATB, BGLAP, PUS1, LONP1, HIBCH, PCSK9, TF, RBFA, ACAT1, NRF1, QRSL1, DMAC2, MGME1, OGDH, ETHE1, YBEY, SLC4A4, IDS, HK1, ALAS2, VWA7, BCKDHA, NDUFB2, COX11, MMAB, MTG2, TKT, KCNJ5, TOMM7, NKX2-2, TRNT1, MRPS26, UQCR11, YWHAE, GCDH, MT-ND4, TMEM186, PPARG, NDUFA5, QTMAN, UQCRFS1, TMC1, MRPS30, HADH, CRYGS, CD36, PRKAR2B, GHRH, UROS, SEPSECS, TST, COG6, RARS2, NDUFS7, RBP4, SST, GPR101, PDHX, MT-ND5, CFAP410, TACO1, FBN1, LGALS7, SLC7A11, RAB35, SLC17A6, CYP4F2, DIRAS3, EIF2B1, MRPL52, MRPL44, MSTO1, TANGO2, RAB5A, GPR161, GFAP, ATP5MC3, NDUFV1, OXCT1, FXN, CP, IGF1, HBB, CRYZ, COX4I2, IER3IP1, USP48, HAAO, MRPL34, SLC6A3, COA4, ABCB7, COXFA4, GH1, FBP1, GPT2, COQ8A, ABCA3, DMGDH, PDSS1, PRNP, CHDH, ALPI, PANK1, SLC26A4, KCNE1, MTIF2, MLYCD, CYP4F22, CRAT, MRPL3, INSC, SCN5A, EME2, COA1, SSBP1, SHMT2, MCOLN1, SFXN4, IVD, NARS1, KRT19, POLRMT, MMAA, HOGA1, TRPV1, ATP6V1E1, NQO1, NOA1, QDPR, NAXE, BSND, PDE11A, SDHAF3, SLC66A1, MYL1, REXO2, YRDC, STAT3, NDUFA1, MARS2, UNG, LYRM4, PTH, MTIF3, MAN2B1, PRKACA, SDHB, CYP11B1, ALDH7A1, ZBTB11, CA2, SLC25A13, PNKD, SLC17A1, MT-ATP6, ATP23, CEP89, SLC20A2, COQ5, ACADVL, MRPS34, PNPLA2, SLC2A1, CUBN, TYMP, NDUFB8, HTRA2, INS, F2, OPA3, PHETA1, GDAP1, HBA2, LARS1, TFEB, MYC, CHGA, AARS1, ALOX12B, PNOC, PDHA1, CHGB, SCG2, ALDOB, UMOD, FAM20A, MTHFD2, CHSY3, COX10, CETP, FASTKD5, UGP2, SCN4B, MRPL58, ATP6V1F, OTC, L2HGDH, RYR2, MRPS7, ALG11, ERCC6, ADI1, MTERF4, SLC25A32, TRDN, NDUFAF4, ACE2, MICU1, ATP7B, POMC, UQCRB, SLC7A5, KIF5A, VIPAS39, MRPL50, ACSF3, CDKL5, VNN2, YARS2, MC2R, SAMM50, NPHP1, SLC12A3, ACAD9, SLC5A4, NDUFAF5, MT-CO3, REN, ATOX1, NOTCH2, PRODH, PHKA2, HMGB1, CDKN2D, MVK, MORC2, KCNJ2, TAT, CLPX, ATP5F1B, ABCA12, CDKN3, ESPN, ECSIT, MDH2, BCL2, TRMT10C, BFSP2, APOE, AMN, CASQ2, PAH, NDUFV3, CHCHD6, FURIN, COX6A2, WARS2, DNA2, ACO2, MRPL24, GJA8, TOMM6, ESRRA, FOXE3, SLC25A15, ZNF746, XPNPEP3, ECHDC2, MRPL33, ALDH3A2, MRPS27, LGALS7B, SLC25A21, VCP, SRD5A3, VDR, KYAT1, D2HGDH, ATP5PF, MRPL38, AMT, KYNU, BCAT2, GYG2, MOCS1, SLC4A1, CPT1A, COL4A5, PHB2, ETFA, AIP, DNAJC30, AARS2, OMA1, ATP5MC2, MRPL51, CLU, ACADS, NBAS, CLCNKA, PTH1R, VDAC2, OAT, MRPL45, MTRFR, DNAJC19, COQ2, SCN1A, G6PC1, SLC52A3, PIGA, MTRF1, GOLM1, DGUOK, PAX6, PET100, PDX1, NDUFC2, PAM, SCN4A, SPP1, ALOXE3, PDHB, PRL, LIPT2, MPC1, CMC1, CAV3, GDF15, CABLES1, NDUFAF3, GCK, ATP5PD, HMBS, LIAS, IGFBP1, ATP5F1A, HEY2, DLD, MMUT, HIF1A, NOS2, SERPINF1, CDA, COX7B, MRPS14, SLC7A8, REEP1, FDXR, COA3, PHEX, SLC34A2, VARS2, INPP5E, NDUFA13, DIABLO, CHCHD10, VMA22, TKTL1, TFF3, TMEM127, PXDNL, CYP11B2, COA5, MYH14, TRMU, MFF, CKB, THRB, AMBP, SLC3A1, MPI, ATP6V0A4, AKAP9, FAM20C, TECRL, MEPE, SLC22A12, SLC52A1, PEX19, UAP1, ATPAF1, ABCC10, TRIT1, ABCC8, NT5C3A, PDP2, SYNJ1, FOXRED1, SLC25A38, COX5A, GSTZ1, NDUFAF1, ACOX1, MRM3, SLC31A2, TARS2, KCNJ4, ATF5, CYP27A1, KRAS, EHHADH, PRORP, NKX6-1, VPS13D, KCNJ3, PRKACB, CLC, EPG5, VPS33A, HIGD1A, XPO5, ENPP1, PI4KB, HSD11B2, PRKAR1A, TSFM, SLC25A10, CPS1, SDHD, COX6B1, REG1A, NDUFB5, ATP6V1B1, PPA1, UQCRQ, AKR1B1, CDKN1B, SUPV3L1, PTCD1, KCNQ2, MNX1, TGDS, PKM, MRRF, HADHA, C19orf12, ACOT8, CLPP, SLC25A20, TMEM114, DMP1, GJA1, PEX7, GHR, CACNA1S, EGR1, PTF1A, AIF1, INPP4A, FGFR4, GPX8, NDUFA8, ADAM19, TMEM126A, MTO1, RPTOR, P2RX5, CALM2, UROD, WWOX, CCL2, STXBP2, AFP, GCSH, ETFB, KARS1, FASTKD2, ELAC2, SLC22A5, UQCC3, TIMMDC1, MFN2, SIRT3, LCAT, GFM1, RAB8A, SIRT1, SLC34A3, OCRL, EARS2, AP4B1, CEACAM5, TRMT5, FGF21, CAT, PHGDH, TKTL2, ETFRF1, SDR9C7, ELOVL4, ATL1, SCO1, KAT6B, DHODH, BFSP1, MRPL39, ALMS1, ZFP57, SLC5A1, MITD1, MSH6, UNC13D, LRP5, COL2A1, GLA, GALK2, SLC25A24, PLS1, IMMT, GATA3, NDUFAF7, SLC34A1, PRKX, MTERF1, MCCC1, BLK, NIPAL4, THAP1, SOST, CLCN5, CASP3, PHKB, NDUFB3, BOLA3, NDUFB9, COQ10B, TARDBP, TALDO1, TNFSF11, ACOT4, COX8A, GLUD1, WDR45, HLCS, MTRES1, RNF17, RPUSD4, CYP24A1, EBP, SLC19A3, MT-ND3, PDSS2, CCS, VAC14, LAMP2, SAMHD1, PEX5, HMGCL, DAP3, LYRM7, NDUFA10, RHOT1, COX19, POLG, CRH, SLC2A2, COX7A2, FLAD1, HMGCS2, SLC25A12, CYCS, CACNA1A, GFM2, COX16, HSD17B4, DBH, LIPT1, FGF3, ACTB, GAS1, NDUFB6, COX14, PET117, SDHC, ALDH4A1, UCP1, SLC33A1, PLA2G6, TFB2M, IMPG2, TMEM65

Column: Table4.xlsx-OMIM-Unnamed_1
Genes (21): REN, OCRL, KYNU, G6PC1, AGT, STXBP2, SLC2A2, FANCA, SLC26A1, ACE, GALT, FAH, B2M, SUCLA2, KCNJ10, AGTR1, SERAC1, VPS33B, CTNS, ATP7B, NDUFAF6

Column: Table4.xlsx-Open_Targets_Platform-Research-Unnamed_0
Genes (141): SMAD7, SLC22A10, EIF6, CRP, PPARGC1A, SLC22A8, AGT, PLOD1, CST3, CSF3, TRPA1, PLIN2, GABPA, SOD1, PIK3CD, FN1, FASLG, CA1, SLC22A6, CA2, HAVCR1, TFEB, HSPA4, MPO, NPHS1, BMPR1A, CMPK1, PIK3CA, UGT1A1, PDCD1, ARHGEF5, PRKAA1, PARVB, SYK, TLR4, BAX, NPDC1, GPX4, KL, MMP2, TP53, PRKAB1, CHKA, GOT1, TM7SF2, IL6, CYP3A5, MIF, IL4, ATF4, RPL17-C18orf32, ALLC, EIF2A, TGFB1, HMGCR, SLC12A1, GLP1R, CHKB, NFKB1, CA12, NOS2, ABCB5, PIK3CG, SIRT1, MT-CO2, LTA, CD274, PTGER2, ASAH1, SMAD3, CD4, NLRP6, ANGPT1, PTGS2, PON1, AXL, GPT, PRKAA2, LDHA, CAT, PIK3CB, SIRT3, FGF2, KCNK3, GAS6, XDH, SPATA2, ACE, MTHFR, EIF2AK3, TRPM2, RPL17, GSK3B, MDM4, NFAT5, SLCO1B1, LGALS3, FOLH1, NFKBIA, DPP4, CA4, B2M, EGFR, CXCR2, ASPG, HMOX1, SQOR, CP, CPT1A, SLC17A5, CYLD, MTOR, ANXA1, SLC15A2, SLC5A4, CASP3, IL10, STAT3, F2RL1, SNCA, TIMELESS, ALB, HTR3A, NFE2L2, TNF, MCAT, EDN1, GRN, ISYNA1, LCN2, NR3C2, NR1I2, C4A, CCND1, ABCB1, HIF1A, SLC52A1, BACH2, HSPA1A, SMURF1, A2M
